Paper: PMC5550424 (part 6 of 14)
Gene lists read by software from the paper's tables and supplementary files (Rummagene). Names were converted to human gene symbols, whatever the organism studied; row order is not kept.

Column: 41467_2017_212_MOESM4_ESM.xlsx-Hematlas-Genesets-Unnamed_178
Caption: to compute the associations of each ncRNA with over 6000 gene sets18 (Supplementary Data **3**)  Supplementary Data 3
Genes (46): ACSF2, ARHGEF35, ATP6V0A4, CCND1, CDK5R1, CENPV, CFAP263, DSE, FARP1, FLT3, FZD2, GATA2, GPR63, HLA-DQB1, HLF, IQCB1, ISYNA1, KCNAB1, KCNK5, LAMC2, LIN7A, LTB4R, LTBP3, LY6K, MAST1, MLNR, MRPS12, OR5M9, PBLD, PDE4DIP, PECAM1, PTGER2, RECQL, SEMA3A, SERF1B, SPINT2, STIM1, SUMO1, TAF4B, THY1, TRIM23, TRRAP, TSPAN8, TSPO, UQCC4, ZIC4

Column: 41467_2017_212_MOESM4_ESM.xlsx-Hematlas-Genesets-Unnamed_179
Caption: to compute the associations of each ncRNA with over 6000 gene sets18 (Supplementary Data **3**)  Supplementary Data 3
Genes (48): ACBD3, ATP5F1B, C1D, CCDC9B, CDK1, COCH, CTTN, DGKI, DTX1, FLRT1, FTH1, FZD8, HCLS1, IL21R, IL6ST, ITPKA, LAPTM5, MAPRE2, MDFIC, MRPS28, MTF2, NUMA1, PARD3, PARP12, PBX1, PDCD2L, PPM1B, PSMG1, QRFP, RAP1A, RERE, REV3L, RGS9BP, SEC14L1, SERPINB8, SHCBP1, SIGLEC16, SMN1, SPTLC1, STK32B, TES, TIMP1, TJP2, TMEM14A, TSLIG3B, UBE3D, VCX3B, ZBTB46

Column: 41467_2017_212_MOESM4_ESM.xlsx-Hematlas-Genesets-Unnamed_180
Caption: to compute the associations of each ncRNA with over 6000 gene sets18 (Supplementary Data **3**)  Supplementary Data 3
Genes (47): ACSL1, ADGRV1, ATG16L1, CCDC88B, CD302, CDC50B, CFDP1, CLDN5, DNAH5, DOK3, DTX4, EFNA1, ELOB, FADS3, FOSB, GAB1, GATA1, H2AC18, KIT, LYSMD2, MAPK12, MFSD2B, MRPS30, MTURN, MUC1, MYD88, MYRF, NFIB, NTRK2, NUDT11, PLEKHA5, PLXND1, PRX, RAD18, RHAG, RNF32, SH3BP4, SRSF8, TCEAL9, THBS1, TLR3, TRIM34, TTC8, UPF2, VAT1, VPS13A, ZNF681

Column: 41467_2017_212_MOESM4_ESM.xlsx-Hematlas-Genesets-Unnamed_181
Caption: to compute the associations of each ncRNA with over 6000 gene sets18 (Supplementary Data **3**)  Supplementary Data 3
Genes (48): AIP, ANKRD28, ANXA10, ANXA5, BFAR, CACNB2, CBR3, CER1, CXCL12, DUSP3, FGR, GABRA1, GNL3, GOLGA2, GRAMD1C, HNF1B, IFI44, KAZALD1, KCNN4, MAGEE1, MAN1C1, MAPRE2, MED12, MSH4, NWD1, OSER1, PHACTR1, PNP, PRRG3, QTRT2, RIOK3, SELENON, SEMA4A, SLC2A1, SMOX, SPTLC1, SRC, STK17B, SUCO, TEAD4, TMEM176A, TRIM14, TSPYL5, UCP1, USP38, VPS72, XTBD1, ZFAND6

Column: 41467_2017_212_MOESM4_ESM.xlsx-Hematlas-Genesets-Unnamed_182
Caption: to compute the associations of each ncRNA with over 6000 gene sets18 (Supplementary Data **3**)  Supplementary Data 3
Genes (43): BIRC5, CALR, CEP63, CHRDL1, CTHRC1, DUSP9, FAM219B, FRAT2, GAD2, GCA, HK1, HLA-DMA, HPN, HPSE, IFIT3, ITM2A, JAZF1, LGALSL, LYZL4, MECOM, MSH6, MTHFD1, MYF6, NARS2, NCAPH, NR3C1, OR8D1, PAX3, PDLIM5, PELO, PIK3C2G, POGLUT2, POU5F1, RNF115, RPS27L, RRBP1, RUNDC1, SLIT1, SPIC, TMEM176B, UTRN, VEZT, XPR1

Column: 41467_2017_212_MOESM4_ESM.xlsx-Hematlas-Genesets-Unnamed_183
Caption: to compute the associations of each ncRNA with over 6000 gene sets18 (Supplementary Data **3**)  Supplementary Data 3
Genes (44): ABCC5, AFF3, BLOC1S6, CD14, CNST, DCAF12L1, DKK2, DPY19L2, EFNA3, ETV5, FOXO3, GABBR1, GADD45G, GJA5, GLMP, GREM1, GRIP2, HIF3A, IL6ST, IRF8, KITLG, LMTK2, LRCH2, LYST, MTHFD1L, NUDT3, PARD3B, PCNA, PDC, PIK3C2A, PLEKHG3, PLK2, RNF125, RPS7, S100A6, SP110, TMEM178A, TMEM255A, TRIM21, TRIM36, VANGL1, VAT1, ZFP36L1, ZMYM3

Column: 41467_2017_212_MOESM4_ESM.xlsx-Hematlas-Genesets-Unnamed_184
Caption: to compute the associations of each ncRNA with over 6000 gene sets18 (Supplementary Data **3**)  Supplementary Data 3
Genes (45): BGN, CD151, CTSA, DENND6B, ERMP1, F2, FAM209A, FAM43A, FBLN1, FBXO30, FPR1, GATA3, GLIS2, GNA13, HAS3, ICAM3, IGLL1, IL7, LPAR2, LRRTM4, LY6G6D, MMP3, MUS81, NCAPH2, OAS2, ONECUT2, PACC1, PEBP1, PER3, PIM2, PIP4K2A, PLSCR2, PPP2R5C, RNF138, RPUSD3, SHC1, SLC32A1, SLTM, SMARCA1, SOX7, STARD13, TCF7L1, TIAM1, TMTC4, TNXB

Column: 41467_2017_212_MOESM4_ESM.xlsx-Hematlas-Genesets-Unnamed_185
Caption: to compute the associations of each ncRNA with over 6000 gene sets18 (Supplementary Data **3**)  Supplementary Data 3
Genes (44): ACAA2, ADCY3, ADCY9, ARHGAP21, BCAS4, BRWD1, CALD1, CCND3, CITED2, CLIP3, CPM, EPB41L4A, FAAP20, GATA4, GCM2, HGF, ITM2A, ITPK1, LIPA, LTB, LUZP1, MRTO4, MUTYH, MYBL1, PABPC1L2A, PBX1, PCTP, PLXNA4, PPP1R3B, PSMB6, PSMD10, PSMG1, PYGO2, RNF169, RSBN1L, SGK1, SHD, SLC25A30, TMEM237, TRMT11, UNC13A, VAV3, VPREB3, ZBTB8A

Column: 41467_2017_212_MOESM4_ESM.xlsx-Hematlas-Genesets-Unnamed_186
Caption: to compute the associations of each ncRNA with over 6000 gene sets18 (Supplementary Data **3**)  Supplementary Data 3
Genes (46): ADCY8, ADD2, ALCAM, ANP32A, BCL6, BPGM, CPPED1, CSTF2T, EIF2S2, ENDOG, ERAL1, FAM110A, GATA5, GKN1, HLA-DPA1, HLX, HYLS1, IFT81, IGFBP3, IMPG1, ITM2C, KLK4, LOX, LRFN5, LRTOMT, LTBP4, MECOM, MINPP1, MYO1G, NR2C1, NXPE3, PGK1, POU6F1, QSER1, RGS2, RNF208, SGCB, SLC22A3, SLC38A12, SSR1, TAF1, TMEM37, TSC22D3, XAF1, ZNF460, ZWINT

Column: 41467_2017_212_MOESM4_ESM.xlsx-Hematlas-Genesets-Unnamed_187
Caption: to compute the associations of each ncRNA with over 6000 gene sets18 (Supplementary Data **3**)  Supplementary Data 3
Genes (46): ACSL1, ANXA3, CD320, CEP112, CSRP1, CST7, CTDSPL, DACH2, DEDD, DNAAF3, DPYSL5, EBF1, FRY, GATA6, GBP2, HLF, HMX3, HNRNPA2B1, IFIT1, LRRN2, LSM5, MBNL2, MED15, MED21, MSRB3, NACA, NDST2, OASL, OBI1, OSBPL3, PARD3B, PPP1R14A, PRPS1, RBM11, RELN, RFC4, SCRN1, SLC16A9, SLC25A4, TEX14, TMSB10, TNFSF15, TNFSF8, UCHL1, ZDHHC22, ZNF709

Column: 41467_2017_212_MOESM4_ESM.xlsx-Hematlas-Genesets-Unnamed_188
Caption: to compute the associations of each ncRNA with over 6000 gene sets18 (Supplementary Data **3**)  Supplementary Data 3
Genes (48): AFTPH, ANKRD55, ASPH, BLNK, CA13, CARMIL1, CCNC, CD1D, DAB2, DMRT2, DSP, ECHDC2, GBF1, GNAI1, GRP, HMCN1, IL18, LPXN, LXN, MOSPD2, MRC2, NAA16, NR4A2, NUCLEOLIN, P3H2, PEG3, PILRA, POLR3H, PPP1R16B, PRAMEF12, PROK2, PSMB9, RNASET2, RNF128, SCML1, SEL1L3, SERTM1, SFRP2, STX16, STXBP6, SUSD4, TNS4, UGP2, UPK3A, USP46, XRCC4, ZDHHC5, ZNF175

Column: 41467_2017_212_MOESM4_ESM.xlsx-Hematlas-Genesets-Unnamed_189
Caption: to compute the associations of each ncRNA with over 6000 gene sets18 (Supplementary Data **3**)  Supplementary Data 3
Genes (45): ATP12A, CCDC112, CDH6, CDKN1A, CEBPE, COL4A1, DDX3Y, DENND2C, DLX2, EXO5, FBXO21, FMNL1, FOXA3, FOXD4L1, GBX2, GPR161, HOMER2, ICAM1, LAMP2, LGMN, LRP4, MTFP1, NAA16, NDOR1, NLGN3, NOL4, OR6X1, PGAP1, PPM1M, PRAMEF17, PSMB7, PTP4A3, RIMBP3B, RUNX2, SEPHS2, SH3RF1, SPON2, TBX5, TREM2, TSLP, UBTD1, USP44, WASHC4, XPNPEP2, ZP3

Column: 41467_2017_212_MOESM4_ESM.xlsx-Hematlas-Genesets-Unnamed_190
Caption: to compute the associations of each ncRNA with over 6000 gene sets18 (Supplementary Data **3**)  Supplementary Data 3
Genes (46): ACP5, ADCY6, ANKRD6, BDH2, BNIPL, CAMK2N1, COL4A2, ERLIN1, ERLIN2, F11R, FAM111A, FKBP5, GAR1, GCA, GDF6, HMOX1, HOXA5, HOXD13, JUP, KIF16B, KLRF1, LOXL2, MYEOV, NDUFA13, OR1J2, OR2D2, PHF20L1, PIH1D1, PIK3R1, PRKAR1B, PRMT2IP, PTH2, PTPRT, S1PR3, SEMA3C, SIK1, SIX5, SNX17, SUCO, SUN3, THOC6, TRIP6, TSC22D1, VEGFC, VWDE, ZNF76

Column: 41467_2017_212_MOESM4_ESM.xlsx-Hematlas-Genesets-Unnamed_191
Caption: to compute the associations of each ncRNA with over 6000 gene sets18 (Supplementary Data **3**)  Supplementary Data 3
Genes (48): ACY1, ADK, AEBP1, AP1S2, ARID2, BCAS2, CD53, CD8B, CHD1, CLCN7, COL12A1, COMTD1, CRACR2B, GDF7, KIF3C, KIF4A, KIRREL3, LMX1B, LRRC71, LUZP4, MIDN, MYEOV, NDUFS1, NEFM, NIP7, PER3, PHGDH, PLAAT1, PLEKHA6, PNMA6A, POLB, PRPH2, RANBP2, RAPGEF2, RIMBP3, RNF128, SIN3A, SLC52A3, SPIN4, TFDP1, TIMCC, TMEFF1, TMPO, TRAPPC5, TTC21B, VRK2, ZHX3, ZNF514

Column: 41467_2017_212_MOESM4_ESM.xlsx-Hematlas-Genesets-Unnamed_192
Caption: to compute the associations of each ncRNA with over 6000 gene sets18 (Supplementary Data **3**)  Supplementary Data 3
Genes (48): ADSS1, ARSG, BCAS4, C17orf78, CD36, CEACAM8, CTSC, FCGRT, GABRA2, GDNF, GNAI1, GPC4, GSTA4, H2AC16, HOXB5, HSPA4L, ILDR2, INPP4B, IRX3, KNSTRN, LAIR2, LGALS8, LIPG, LMAN1, LRP1, MFGE8, MREG, NDUFS6, NECAB2, NFKBIL1, PALD1, PDLIM7, PKD2, PPP1R15B, PRMT1, PTEN, RAB34, RAB35, RNF34, RPLP1, RPP30, SLC16A6, SLC25A48, SLC6A1, SORBS2, STOM, TXNDC5, ZNF704

Column: 41467_2017_212_MOESM4_ESM.xlsx-Hematlas-Genesets-Unnamed_193
Caption: to compute the associations of each ncRNA with over 6000 gene sets18 (Supplementary Data **3**)  Supplementary Data 3
Genes (43): ATP2C1, AXL, BBLN, BNIPL, BTBD3, CAMK2N2, CAVIN2, CENPE, DKK3, EFNA3, EMX2, GFRA1, HTR1D, KIAA0825, LHFPL6, LHX5, LHX9, MBNL1, MEST, MMP15, MPZL2, MRPL39, MRPL41, MSX2, NEK8, NUP50, PTPRK, RIMBP3B, RSAD2, SLA2, SLC11A1, SLC35A3, SLIT3, SMIM24, SSX2IP, TAF5, TGFB1, TIFAB, TLE5, TRAPPC12, UPP1, VWF, ZNF205

Column: 41467_2017_212_MOESM4_ESM.xlsx-Hematlas-Genesets-Unnamed_194
Caption: to compute the associations of each ncRNA with over 6000 gene sets18 (Supplementary Data **3**)  Supplementary Data 3
Genes (44): ALKAL1, ALOX5AP, ATP5F1A, CAMK1D, CDKN2D, CEP85L, CH25H, CLEC9A, COL10A1, CREM, CXorf38, CYBA, DDT, DDX60L, EFNB3, EVI2A, FBLN2, GFRA2, HSPB1, HTR3A, LHX6, MAPK6, N4BP2, NEXN, NFAM1, NFE2L1, PDE4DIP, PRDM5, PTPRZ1, RASGRP3, RECK, SIM1, SLC24A4, SLC7A3, ST6GALNAC4, SULT1A1, TDP1, TIMM8B, TNIK, TPK1, USP10, ZC2HC1A, ZNF185, ZP3

Column: 41467_2017_212_MOESM4_ESM.xlsx-Hematlas-Genesets-Unnamed_195
Caption: to compute the associations of each ncRNA with over 6000 gene sets18 (Supplementary Data **3**)  Supplementary Data 3
Genes (43): ABCF1, ACSL6, BCL11A, BMERB1, CAVIN1, CCL20, CCNG1, CDC20, DHRS12, DSC3, ELF4, EPHB1, GHSR, GK, HAUS4, IDS, IFNE, IL1RN, ITFG1, JAM3, KLHL23, LAIR2, LHX4, MAB21L2, MARS2, NAPRT, NBL1, NEURL1, NFKBIL1, NUP42, OCIAD1, PGAP3, PLA2G7, PLS3, RAB30, RPS21, SELENOK, SMG1, TBX2, TGFBRAP1, TNFAIP6, ZCCHC3, ZMYM5

Column: 41467_2017_212_MOESM4_ESM.xlsx-Hematlas-Genesets-Unnamed_196
Caption: to compute the associations of each ncRNA with over 6000 gene sets18 (Supplementary Data **3**)  Supplementary Data 3
Genes (41): ACAD9, ACSS3, ADCYAP1, APOOL, ARGLU1, BATF3, COA3, CRISPLD1, CXCL3, DIPK1B, DPYD, ESCO1, FILIP1, FNDC5, IGF1R, KCNV1, LDAF1, LHX2, LPAR6, LSM14B, MED16, MRC2, MTF2, NFYC, OAF, OAS3, PASK, PCTP, PLCG1, RAB6B, RALB, S100Z, SELENOP, SLC4A10, SNAPC3, TLCD1, TNFSF13, TRH, TRPC6, TSEN2, WARS1

Column: 41467_2017_212_MOESM4_ESM.xlsx-Hematlas-Genesets-Unnamed_197
Caption: to compute the associations of each ncRNA with over 6000 gene sets18 (Supplementary Data **3**)  Supplementary Data 3
Genes (44): ACOT7, ARHGAP6, BLM, BMP1, CAPG, CARHSP1, CD83, CIAO2A, CLEC10A, CNN1, CRHBP, DCANP1, F11R, FAM89A, GIMAP1, GLRX, GNA13, GNAL, GUCY2D, HIP1, IGFBP3, LHX1, LHX2, LYSMD2, NBEA, NEBL, NMD3, PDGFD, PHACTR4, PNMA8A, PNN, PRKCE, PRKX, PSAP, RASSF10, RFX2, SAMD13, SAXO6, SCML1, SENP1, SP2, TCF20, TGFB1I1, TMF1

Column: 41467_2017_212_MOESM4_ESM.xlsx-Hematlas-Genesets-Unnamed_198
Caption: to compute the associations of each ncRNA with over 6000 gene sets18 (Supplementary Data **3**)  Supplementary Data 3
Genes (45): ACP6, ALG1, ASAP1, CALML4, CDC25B, CLEC7A, CNTNAP3, COL5A1, CRTAC1, DDX51, DEPP1, DGCR2, EMX2, FFAR4, FOXA2, GIT2, GJA1, GZMA, HEXB, IGFBP5, IGLL1, ITGA9, ITGAV, LHFPL2, MPP7, NIP7, NME2, PANX1, PPIL6, RD3, RPL27A, RPS7, SCT, SDHB, SDR9C7, SLCO3A1, SPG11, SRFBP1, STAG2, STEAP4, THY1, TMED7, TTC13, WSB1, ZHX2

Column: 41467_2017_212_MOESM4_ESM.xlsx-Hematlas-Genesets-Unnamed_199
Caption: to compute the associations of each ncRNA with over 6000 gene sets18 (Supplementary Data **3**)  Supplementary Data 3
Genes (42): ABI3BP, ADGRA2, ANTXR1, ARHGEF18, BAX, CCDC9B, CDT1, CRISPLD2, CRYBB2, CUX1, DEK, DUSP6, DUT, IFRD2, IKZF3, ILDR2, KL, LGR6, MKX, MVK, NEO1, NPTXR, PDK1, PENK, PER3, PPARGC1A, RAB6C, REC8, RNF149, SELENOW, SETD7, SIPA1L1, SLC8A3, SRR, TMEM106B, TNNI2, TRAPPC3, TUBA4A, ZBED3, ZIK1, ZKSCAN1, ZNF85

Column: 41467_2017_212_MOESM4_ESM.xlsx-Hematlas-Genesets-Unnamed_200
Caption: to compute the associations of each ncRNA with over 6000 gene sets18 (Supplementary Data **3**)  Supplementary Data 3
Genes (45): ADNP2, AMY1A, ANKRD27, ARMCX1, BID, CBR3, CD2, CD300LF, CXCL8, CYTH4, DBI, DNAAF8, EGR2, GABARAPL2, GART, GCOM1, GJD2, GPC5, GPR150, GSTA4, HEXIM1, JUN, JUNB, LAMTOR4, LEMD1, LRIG1, MAGED2, MMP16, NOP56, OR1L6, PFKL, PLCXD1, PSMA5, RBM7, RGMB, RRAD, SGPL1, SLC16A14, SLC7A3, SPIN1, SRRM2, TARS2, TK2, WLS, ZNF705G

Column: 41467_2017_212_MOESM4_ESM.xlsx-Hematlas-Genesets-Unnamed_201
Caption: to compute the associations of each ncRNA with over 6000 gene sets18 (Supplementary Data **3**)  Supplementary Data 3
Genes (42): ARHGEF28, ASGR1, CATSPER1, CENPM, CHRNA3, CSK, DNAJC16, DUOX2, EID2, EVA1C, EXOC6B, FIS1, GAR1, GATA2, GPR50, H2AC13, HLA-DMA, HYPK, ILDR2, KANK1, LCP2, MAPK7, MBNL2, MTARC1, MTHFD2L, NENF, NWD1, PRDX1, PSAT1, PTGS2, RELB, REXO2, RUVBL2, SSBP2, STAT6, TDRD1, TFAM, TMEFF1, TNFAIP3, UBE2C, YPEL5, ZNF438

Column: 41467_2017_212_MOESM4_ESM.xlsx-Hematlas-Genesets-Unnamed_202
Caption: to compute the associations of each ncRNA with over 6000 gene sets18 (Supplementary Data **3**)  Supplementary Data 3
Genes (38): AAK1, ADA2, AGO4, ALDOC, ASCL2, AURKA, C1S, CCR1, CCR2, CD9, CGRRF1, DNAJB9, DRC11, EIF4EBP1, ENSA, FBP1, FBXO46, FNTB, GEMIN7, GRID1, GUCY1A1, GUCY1B1, H2BC21, LBX1, LPIN1, MIF, NEUROG2, NOLC1, OTUB1, PIGL, RGS1, RYK, SELL, SFTPC, SLC22A15, SLC30A5, STX16, UBE2C

Column: 41467_2017_212_MOESM4_ESM.xlsx-Hematlas-Genesets-Unnamed_203
Caption: to compute the associations of each ncRNA with over 6000 gene sets18 (Supplementary Data **3**)  Supplementary Data 3
Genes (38): ADGRA2, AGO4, BLMH, CAMKK1, CBX5, CISH, CNN3, CRELD1, CXCR3, DGKD, ELL2, GCNT2, GPR6, GRIK2, HLA-DPA1, HSPA5, HYAL3, IQGAP2, LAMA5, LEF1, MMP1, NCF2, NOP10, NPM1, PSMD12, PTRH1, PYHIN1, RIPPLY3, ROCK2, RSPO1, SYNCRIP, SYNGR1, THUMPD2, TMEM41A, TPM3, TRAPPC2L, WDR74, ZNF827

Column: 41467_2017_212_MOESM4_ESM.xlsx-Hematlas-Genesets-Unnamed_204
Caption: to compute the associations of each ncRNA with over 6000 gene sets18 (Supplementary Data **3**)  Supplementary Data 3
Genes (37): ADSS1, AK2, ARHGEF17, ATP1B3, CCR7, CNKSR3, COL16A1, CTPS2, DAPK1, EMILIN2, FABP5, FEV, FREM1, GGA1, GIMAP7, GRIN2A, GSDMA, HOXC11, IRF4, ITGB1BP1, KIAA0513, LAD1, MSN, NT5C3A, PPP2R3B, RAI14, RHBDF1, RIMBP3B, RORA, RORC, SCML2, SLC16A9, SUPT5H, TERF2IP, TGIF2, TIMM44, TMEM200A

Column: 41467_2017_212_MOESM4_ESM.xlsx-Hematlas-Genesets-Unnamed_205
Caption: to compute the associations of each ncRNA with over 6000 gene sets18 (Supplementary Data **3**)  Supplementary Data 3
Genes (38): ANKRD6, CAMK4, CDK5RAP2, CREB1, CSNK1D, DHCR7, DKKL1, DLX4, DRC11, ENAH, ERICH5, GRM6, HDC, HLF, ITM2A, JUNB, KLHDC8A, MBD5, MED14, MOK, MYEF2, MYO1F, NUP50, PHLDB2, RIPK2, RNASE2, RPRM, RYBP, SAMSN1, SLC22A17, SULF2, SYPL1, SYT10, TET2, TEX19, TMPRSS11D, VMP1, ZIC3

Column: 41467_2017_212_MOESM4_ESM.xlsx-Hematlas-Genesets-Unnamed_206
Caption: to compute the associations of each ncRNA with over 6000 gene sets18 (Supplementary Data **3**)  Supplementary Data 3
Genes (35): ANGPTL1, ASXL1, CCND2, CDKN2C, CLEC12A, COL3A1, CPVL, CXCL2, CYP26A1, DAPP1, DHX38, DMWD, ENTPD3, GRM8, HABP4, HK3, IARS1, INSM2, ITPR1, KIRREL2, KNTC1, MAGEH1, MRPS18B, NPL, NUTF2, PARVB, PLCB1, PROM1, RCBTB2, RUNX1, SLC35E1, TEX2, TFPI, TIMELESS, TPGS2

Column: 41467_2017_212_MOESM4_ESM.xlsx-Hematlas-Genesets-Unnamed_207
Caption: to compute the associations of each ncRNA with over 6000 gene sets18 (Supplementary Data **3**)  Supplementary Data 3
Genes (34): ADGRA3, ADTRP, AQP10, ARHGAP26, CGB7, F13A1, GLIPR1, GRIK2, GSC, IFI6, JAG1, KCNH1, KIFC3, LTK, MRPL42, NDN, NIPSNAP1, NVL, PLD3, PLS3, POLQ, PPP1R15B, RCN1, RFX6, RNF144A, RUNX1T1, SATB1, SERTM1, THSD1, TMED10, TSPAN2, TST, TYSND1, VDAC3

Column: 41467_2017_212_MOESM4_ESM.xlsx-Hematlas-Genesets-Unnamed_208
Caption: to compute the associations of each ncRNA with over 6000 gene sets18 (Supplementary Data **3**)  Supplementary Data 3
Genes (35): AASS, BCLAF1, CDK4, CHRD, CSAG1, CTSH, FCGR3B, FCMR, FGF20, FOXD4L1, FOXN3, GRIP2, GSX1, HLA-C, IDI1, JAKMIP2, KDM5B, LMNA, LRP1, MAPKAPK3, MYO19, OSGEP, PA2G4, PAX2, PPM1G, RXFP3, SDC4, SLC25A16, SULT1A1, SYNC, TFDP2, TMEFF1, UBR7, UBTD1, ZFP37

Column: 41467_2017_212_MOESM4_ESM.xlsx-Hematlas-Genesets-Unnamed_209
Caption: to compute the associations of each ncRNA with over 6000 gene sets18 (Supplementary Data **3**)  Supplementary Data 3
Genes (35): ADRA2C, AURKA, C5AR1, CATSPERB, CDC14B, CFAP119, CFAP299, CTSB, CXADR, FKBP6, FOXA2, GNB4, GSX2, HK3, HLA-DPB1, IRX4, JAM2, KDELR3, KLF9, KRAS, LAMA3, MRPS34, MYOF, NDUFA12, NEMP2, PAICS, PCDHB9, PLCB4, RANBP2, RGS1, RYR2, SIDT1, TRIM47, ZNF14, ZNF302

Column: 41467_2017_212_MOESM4_ESM.xlsx-Hematlas-Genesets-Unnamed_210
Caption: to compute the associations of each ncRNA with over 6000 gene sets18 (Supplementary Data **3**)  Supplementary Data 3
Genes (35): ACTA2, ARID2, ASPH, ATG4C, ATP8B1, CARD14, CARMIL1, CCNG1, CD14, CDC50A, CDK5R1, CEMIP, CFAP418, ENTPD1, EPHA7, FSCN1, GOT2, GRAP, GUCY1A1, ISL2, JPH1, KCNK4, LIMCH1, LYPLA1, OGG1, PASK, PCDH10, RNF180, RPS17, SLC9D1, SMARCD1, STXBP6, TAP1, THEMIS, TP53I3

Column: 41467_2017_212_MOESM4_ESM.xlsx-Hematlas-Genesets-Unnamed_211
Caption: to compute the associations of each ncRNA with over 6000 gene sets18 (Supplementary Data **3**)  Supplementary Data 3
Genes (31): ARHGAP6, ATXN3, BCAT1, C8orf82, CTSB, DIPK1A, EGFL6, FREM1, GATA6, IGF2R, KCNE4, KCNK3, NCOA6, PCBP1, PKMYT1, PTGFR, RASSF2, RBP4, RNASEK, SCG2, SESN1, SLC37A1, SMARCA2, SPATS2, TFAP4, THRB, TNFRSF1B, TRIB1, UPP1, ZNF610, ZNF785

Column: 41467_2017_212_MOESM4_ESM.xlsx-Hematlas-Genesets-Unnamed_212
Caption: to compute the associations of each ncRNA with over 6000 gene sets18 (Supplementary Data **3**)  Supplementary Data 3
Genes (34): ADPRH, CACNB2, CIBAR1, CLDN12, DDHD1, DLG2, DNAJC16, ESPN, FGD5, GLRX, HK1, IFI30, KCNG3, KCNH3, MGARP, MPG, MYD88, PAPOLA, PDE7A, PFN1, RAD54L, RGMB, RPS23, SCRN1, SIM2, SLC23A1, SNRNP40, TMEM45A, TNRC6A, TROAP, TSC22D4, TTC21B, WNT10A, ZNF205

Column: 41467_2017_212_MOESM4_ESM.xlsx-Hematlas-Genesets-Unnamed_213
Caption: to compute the associations of each ncRNA with over 6000 gene sets18 (Supplementary Data **3**)  Supplementary Data 3
Genes (37): ADRB1, APLP2, B4GALNT1, CFAP299, CFD, CYB5R1, CYP26A1, DEK, EDARADD, EDNRB, ELL2, ELMO1, ETV4, FTH1, HJURP, HMGA2, HOPX, IPO7, KANK1, KCNJ6, LAGE3, MAGEC2, MN1, NDUFS6, PADI2, PIGW, PIK3IP1, PKP2, PPA1, PPP1R14B, PROM1, PTPN13, SCARF1, SDC2, SERPINB2, SNORC, TOE1

Column: 41467_2017_212_MOESM4_ESM.xlsx-Hematlas-Genesets-Unnamed_214
Caption: to compute the associations of each ncRNA with over 6000 gene sets18 (Supplementary Data **3**)  Supplementary Data 3
Genes (34): ACAA2, AQP7, ASB7, CATSPER2, CEP41, CHAF1A, CHRDL1, EEIG1, EOMES, EVL, G3BP2, H1-1, HAND1, HLA-DMB, ITGB5, KCNJ8, MID1, MORN2, NCOA3, NOL4, NR2C1, ORC6, OTX2, PHLPP1, PLA2G6, RIPK4, SEMA3E, SH2B3, SOD2, SOS1, SQSTM1, TLE6, TOM1L2, ZNF814

Column: 41467_2017_212_MOESM4_ESM.xlsx-Hematlas-Genesets-Unnamed_215
Caption: to compute the associations of each ncRNA with over 6000 gene sets18 (Supplementary Data **3**)  Supplementary Data 3
Genes (36): ACY3, AKT2, BCL11A, CD96, CYCS, DNAAF5, DPYSL3, EEF2, EFHC2, F11R, FAIM, FCAR, FNBP1, GYG1, H3-4, HAPLN4, HMHB1, ITGA7, KCNQ5, LGALSL, MAPKAPK3, MME, MMP2, MT1M, MTHFD2L, PADI2, PLEKHA8, PLEKHJ1, S100A9, SCRIB, SERPINA12, TOPORS, VASH1, WIPI2, ZMYND8, ZNF503

Column: 41467_2017_212_MOESM4_ESM.xlsx-Hematlas-Genesets-Unnamed_216
Caption: to compute the associations of each ncRNA with over 6000 gene sets18 (Supplementary Data **3**)  Supplementary Data 3
Genes (35): ACTL6A, ANKRD28, BCL2, CDC50B, COX6B1, DDAH2, ESYT1, F3, FADS1, HACD4, HEATR5A, HELT, HTR6, ITGA5, KCNT2, LAMTOR4, LY9, MACROD1, NDN, NDUFA11, NDUFA12, NELL1, OR8A1, PHLDA2, PIK3CA, PLK4, PRSS35, RNF125, SLC15A3, SLC7A8, TSHR, TSTD2, TUB, UBE2F, ZFP36

Column: 41467_2017_212_MOESM4_ESM.xlsx-Hematlas-Genesets-Unnamed_217
Caption: to compute the associations of each ncRNA with over 6000 gene sets18 (Supplementary Data **3**)  Supplementary Data 3
Genes (36): AK4, AKAP13, ATP2B1, CCBE1, CDC7, CDCA4, CLEC2L, CLN5, CMTM5, DHRS3, EID3, ESR1, FANCI, HES5, IGF2R, ITGA3, KDR, LEF1, LRFN5, PCSK1N, PDK3, PGRMC1, PLOD3, PSMB8, RHOBTB3, ROBO4, RPS6KA3, SCN2A, SETBP1, SLC27A2, SLC4A11, TOX, TPD52, TTC17, VLDLR, ZFP36L2

Column: 41467_2017_212_MOESM4_ESM.xlsx-Hematlas-Genesets-Unnamed_218
Caption: to compute the associations of each ncRNA with over 6000 gene sets18 (Supplementary Data **3**)  Supplementary Data 3
Genes (34): ABCA13, AREG, ATP5MC2, CD46, CDKN3, CEMIP, CSF3R, EN2, EPCAM, FADS3, GATA5, GULP1, HES7, HOMER2, IL1B, ISL2, KMT2A, NCAPD2, NUDT11, OFD1, PLEKHJ1, PMF1, RARRES2, S100A12, SCRIB, SLC30A3, SNCB, SPI1, STAT1, SUGP2, TNFAIP3, TREM1, TTC19, ZEB2

Column: 41467_2017_212_MOESM4_ESM.xlsx-Hematlas-Genesets-Unnamed_219
Caption: to compute the associations of each ncRNA with over 6000 gene sets18 (Supplementary Data **3**)  Supplementary Data 3
Genes (34): ALDH1A1, BOK, CPD, CTTN, ELAPOR2, ENTPD4, F2R, FBXL15, FRMD3, GABRE, HEY2, ID3, INSRR, KLF2, KYAT3, MCM6, MCM8, MED13L, MS4A1, NBAS, NRG2, PKMYT1, PLEKHA5, PNN, SHISA7, SIAH2, SMARCD2, SPON2, TNPO1, TPPP3, TRIB3, TTC8, TTLL4, ZNF503

Column: 41467_2017_212_MOESM4_ESM.xlsx-Hematlas-Genesets-Unnamed_220
Caption: to compute the associations of each ncRNA with over 6000 gene sets18 (Supplementary Data **3**)  Supplementary Data 3
Genes (33): ADAMTS18, ARHGAP45, AVL9, CAD, CEBPD, CRMP1, EFHC2, FBXL2, HMGA2, IFNLR1, KPNA3, LAIR2, LGALS1, LGALS3, MGST2, MMAA, NDRG4, NEXMIF, NME2, PNPLA2, POU3F1, PRKCA, RIT2, SHH, SMAD1, TACC3, TALDO1, TMEM121, TMEM185A, TRAPPC12, TRIB1, VIP, ZNF618

Column: 41467_2017_212_MOESM4_ESM.xlsx-Hematlas-Genesets-Unnamed_221
Caption: to compute the associations of each ncRNA with over 6000 gene sets18 (Supplementary Data **3**)  Supplementary Data 3
Genes (36): ACKR3, ACO2, ATP6V1A, BARX1, CAVIN2, CD27, CD74, CD9, CLTA, CUX1, ERCC6L, FBXW8, HBG1, IGFN1, KIF1A, LRCH2, MBD4, MNX1, NEUROG3, NKG7, NQO2, NR4A3, PMP22, POLH, POLR1F, SKI, SLAMF8, SPART, TAGLN2, TCAF1, UCHL3, VAMP5, VPS13D, ZMPSTE24, ZNF654, ZNF766

Column: 41467_2017_212_MOESM4_ESM.xlsx-Hematlas-Genesets-Unnamed_222
Caption: to compute the associations of each ncRNA with over 6000 gene sets18 (Supplementary Data **3**)  Supplementary Data 3
Genes (34): ALPK2, CACNB2, CAMKK2, CENPT, EOMES, EPHA4, ERP29, FAM216A, FES, FRMD6, H3-3B, HMGA2, IGF2BP3, IL1RAPL2, KIF18B, KIF21A, MCF2L2, MPL, POLR3B, RIPOR2, RORA, RPL32, RPS19BP1, SLC1A2, SPON2, TIMP3, TMEM126A, TMEM132E, TMEM38B, TNFRSF21, TUBA4A, UBASH3B, WDR90, ZNF34

Column: 41467_2017_212_MOESM4_ESM.xlsx-Hematlas-Genesets-Unnamed_223
Caption: to compute the associations of each ncRNA with over 6000 gene sets18 (Supplementary Data **3**)  Supplementary Data 3
Genes (36): ANKRD30B, APOE, CD109, CGB5, CTBP1, DAZL, DCTPP1, DDAH2, EIF3A, ENAH, FANCI, FEZF2, GPR183, HFE, HMX1, IGDCC3, IMPACT, ITGAV, KIAA0513, KIF5C, KLHL13, NTN1, POP7, PTGER3, PTGFR, RGS20, RNF130, SFTPD, ST13, TBC1D20, TMTC2, TRIM2, UBLCP1, UNG, VSIG1, YPEL2

Column: 41467_2017_212_MOESM4_ESM.xlsx-Hematlas-Genesets-Unnamed_224
Caption: to compute the associations of each ncRNA with over 6000 gene sets18 (Supplementary Data **3**)  Supplementary Data 3
Genes (36): ADAM8, AMN, BIVM, CBX3, CCNB1IP1, CD3D, DNASE1L1, FGF16, GSPT2, GTPBP6, HMX2, ID1, IFI44, KIT, LAMP2, MAL2, MOK, MPST, MYO1F, NFIC, NPM1, PARD6A, POC1B, PPAN, PPP1R7, SDC2, SKIC8, SLITRK1, SQOR, STUM, SUN1, TAFA4, TRIM14, USP15, USP44, VIM

Column: 41467_2017_212_MOESM4_ESM.xlsx-Hematlas-Genesets-Unnamed_225
Caption: to compute the associations of each ncRNA with over 6000 gene sets18 (Supplementary Data **3**)  Supplementary Data 3
Genes (37): ADCY3, B3GALNT1, BHLHE40, CCR6, CD22, CDH7, CEACAM1, DNAJC12, E2F4, EXOC3L1, EXOC3L2, F5, FASTKD2, FGF3, GRB10, H2AC20, HDAC9, HMX3, HS3ST6, HSH2D, IFI27L2, IGFBP7, KIFC3, KITLG, NPM1, NRP1, PAWR, PLSCR1, PPCS, PTH2, RPS15A, SLC25A43, SLC5A6, SNRPN, SSX2IP, VBP1, WBP11

Column: 41467_2017_212_MOESM4_ESM.xlsx-Hematlas-Genesets-Unnamed_226
Caption: to compute the associations of each ncRNA with over 6000 gene sets18 (Supplementary Data **3**)  Supplementary Data 3
Genes (32): CCND3, CD72, CS, FGFR1, FRMD4B, GAL3ST1, HK1, HOXA1, HRK, HYLS1, KL, KLHDC9, LEPROT, LIMD2, MALL, MYCL, OPRD1, PCNP, PDGFC, PPID, RACGAP1, RBM10, RIPK3, RPL34, SH2D1A, SNX5, SOX5, SPC24, SSH2, ST3GAL6, TM4SF1, VEGFA

Column: 41467_2017_212_MOESM4_ESM.xlsx-Hematlas-Genesets-Unnamed_227
Caption: to compute the associations of each ncRNA with over 6000 gene sets18 (Supplementary Data **3**)  Supplementary Data 3
Genes (34): ALB, ARF6, CNRIP1, CREBZF, CRYBA2, DLGAP2, ELOVL2, FHOD3, HOXA10, HOXC6, HOXD10, ISL2, KRTAP10-5, MAN2A2, MLEC, MLIP, MMP28, MSRB1, MYCN, NIBAN2, OCIAD2, PADI4, PLBD1, PLK1, PPP1R15B, PRR14, RAPGEF3, SLC16A3, SPINT1, TCF7L2, TM2D3, TMEM260, WDR54, ZNF395

Column: 41467_2017_212_MOESM4_ESM.xlsx-Hematlas-Genesets-Unnamed_228
Caption: to compute the associations of each ncRNA with over 6000 gene sets18 (Supplementary Data **3**)  Supplementary Data 3
Genes (33): ADCY8, BLNK, CACNB1, CAP2, CEP95, CNKSR3, CTDP1, FKBP14, GNG11, GNPTAB, HOXA11, HOXC9, IFI27L2, INHA, KPNA5, LAMA1, LAMP2, NET1, NEU1, NKX3-2, NLN, NUF2, OTX1, PPP1R7, PUSL1, RUNX1T1, RXRG, SPRR2D, VPS33B, YIF1B, ZNF567, ZNF609, ZYX

Column: 41467_2017_212_MOESM4_ESM.xlsx-Hematlas-Genesets-Unnamed_229
Caption: to compute the associations of each ncRNA with over 6000 gene sets18 (Supplementary Data **3**)  Supplementary Data 3
Genes (33): AREG, BIN1, CCDC92, CD99, CDH16, CDKN1C, CENPQ, EEF2KMT, EGR1, FKBP1B, HOXA13, HOXC8, IL9R, KCNS3, LAMP3, LPXN, MGAT1, NELFE, NEUROD2, OSBPL3, OSTF1, PTPA, SELENOW, SHISA2, SRGAP2, SRGN, TBC1D4, TMEM45A, TMEM9, UGT3A2, VNN1, WDFY4, ZNF503

Column: 41467_2017_212_MOESM4_ESM.xlsx-Hematlas-Genesets-Unnamed_230
Caption: to compute the associations of each ncRNA with over 6000 gene sets18 (Supplementary Data **3**)  Supplementary Data 3
Genes (34): AOX1, BCAT1, CDKN1C, CERS6, CTRL, FKBP9, FOXO1, GDF7, H1-1, HDAC1, HOXA2, HOXC6, ISG20, KIAA0825, LTN1, MAN2A2, NCAPH, NREP, PRDX1, RFX4, RGL1, SPAG6, STC2, SYNM, TALDO1, TOMM22, TRIM63, UPK1A, VAX1, VCL, WDR36, WNT3, WSB2, ZFP91

Column: 41467_2017_212_MOESM4_ESM.xlsx-Hematlas-Genesets-Unnamed_231
Caption: to compute the associations of each ncRNA with over 6000 gene sets18 (Supplementary Data **3**)  Supplementary Data 3
Genes (35): BRIP1, C1QTNF6, CBFA2T3, CDC50B, CLEC4D, CRHBP, CSMD1, CYTL1, DDX18, DNAJB14, DST, FLT3, H4C6, HOXA3, HOXC5, LCP1, MANEA, MFAP4, MFAP5, MPC2, NDP, NDUFA8, PRKAB1, RPP30, SCO2, SHISA5, SLC35A3, SMAD1, SOD2, SORL1, SYBU, SYT13, TBC1D31, TGM2, WWC2

Column: 41467_2017_212_MOESM4_ESM.xlsx-Hematlas-Genesets-Unnamed_232
Caption: to compute the associations of each ncRNA with over 6000 gene sets18 (Supplementary Data **3**)  Supplementary Data 3
Genes (36): ABCB9, ALAS1, ANO2, APAF1, ATP5PD, BGN, CENPW, CLDN22, EDN1, EFNB1, EXO1, FLT4, GALNT6, GNS, GPR88, GSPT2, HBA1, HDC, HOXA4, HOXC12, HSD11B1L, LECT2, LRR1, MMEL1, NEGR1, NFKBIZ, NOTCH3, P2RX7, PPM1H, PRKDC, SSTR1, STAP1, SYT17, TSPAN7, TXNDC5, WSB1

Column: 41467_2017_212_MOESM4_ESM.xlsx-Hematlas-Genesets-Unnamed_233
Caption: to compute the associations of each ncRNA with over 6000 gene sets18 (Supplementary Data **3**)  Supplementary Data 3
Genes (33): ADAMTS17, ADCY4, AIMP2, AMMECR1, AMY1B, ATP6AP2, BCAS2, COX8A, DAB1, DCK, EBF2, F11R, FMNL2, GLTP, GNA14, HNRNPK, HOXA5, HOXC11, LEF1, MRPS27, NINJ1, P2RY14, PITX2, PKN3, PRPF19, RPL36, SEMA6B, SLC35G2, TAF8, TET2, TFPI, VENTX, ZFP69B

Column: 41467_2017_212_MOESM4_ESM.xlsx-Hematlas-Genesets-Unnamed_234
Caption: to compute the associations of each ncRNA with over 6000 gene sets18 (Supplementary Data **3**)  Supplementary Data 3
Genes (32): ADAP1, ALDOC, ANGEL1, CD300LD, CD40, DYNC2I1, FNDC3B, GART, GIMAP2, HOXA5, HOXA6, HOXC10, HPCAL4, LANCL1, LGALS3, LY6E, MS4A2, NTNG2, OIP5, P3H2, PLPP1, PRPF38B, RHOBTB3, SCGB3A1, SET, SHOX, SPOCK3, SPRY4, STK10, TPSAB1, TRIM13, XPA

Column: 41467_2017_212_MOESM4_ESM.xlsx-Hematlas-Genesets-Unnamed_235
Caption: to compute the associations of each ncRNA with over 6000 gene sets18 (Supplementary Data **3**)  Supplementary Data 3
Genes (34): AMDHD2, ATP11B, BATF3, CDH4, CSTF2T, DIAPH1, DUX1, ENTREP3, FOS, GLRX, HOXA9, HOXB9, INSL3, KLF13, KYNU, LGI2, MAD2L1, MEIS1, MRPL50, NEUROG3, NLRP3, PGGHG, PLPPR4, PSAT1, SESN1, SLC12A2, SLC6A6, SNRK, SPRED1, SPTLC1, TEAD2, VASH1, XPR1, ZNF512B

Column: 41467_2017_212_MOESM4_ESM.xlsx-Hematlas-Genesets-Unnamed_236
Caption: to compute the associations of each ncRNA with over 6000 gene sets18 (Supplementary Data **3**)  Supplementary Data 3
Genes (33): ATP6V1B2, BNC1, CAMK1D, CHTF18, FOSL1, GP5, HES4, HIPK2, HOXB1, HOXB8, HSPA1B, HSPA5, HSPA9, IGLL1, LGR5, MAB21L1, MMP7, NCBP2, PCBD1, PCLO, PKM, PSME3, PVR, SLFN11, TCEA3, TDRD6, TIAL1, TMEM160, TNS3, TXNIP, ZBTB37, ZC3H13, ZNF614
